Paper: PMC11106483
Gene lists read by software from the paper's tables and supplementary files (Rummagene). Names were converted to human gene symbols, whatever the organism studied; row order is not kept.

Column: fphar-15-1282870.nxml-TABLE_1-Marker
Genes (9): MMP9, IL4, SOD3, MMP12, IL10, IL5, IL6, IL13, IL17A
